Source: Rummagene, which extracts columns of genes from supplementary tables. Genes are given as human symbols even where the study used another organism, and not in the table's order.

Genes (8): CD14, CD19, CD34, CD44, NT5E, PECAM1, PTPRC, THY1
Column: scrt398-S2.docx-0-MSC_Markers_directly_after_digestion_of_UC
Caption: a MSC surface marker profile far from meeting the minimum ISCT criteria (Additional file **2**)  Additional file 2: Table S1Flow cytometric analysis of cell surface markers in UCX®-ATMP immediately after isolation  Click here for file

Paper: PMC4055140
